Paper: PMC11839425
Gene lists read by software from the paper's tables and supplementary files (Rummagene). Names were converted to human gene symbols, whatever the organism studied; row order is not kept.

Column: DataSheet1.docx-1-Runs
Genes (10): F5 F3 F2 F10 F9 F8 ATP5PF F11 F12 F7
